Paper: PMC10758738
Gene lists read by software from the paper's tables and supplementary files (Rummagene). Names were converted to human gene symbols, whatever the organism studied; row order is not kept.

Column: BLOODA_ADV-2023-010385-mmc2.xlsx-SuppTable_S5_Sample_info-Dai_grouping
Caption: Supplemental Tables
Genes (6): BAG6, C6orf47, CLIC1, GPANK1, MSH5, PRB3

Column: BLOODA_ADV-2023-010385-mmc2.xlsx-SuppTable_S5_Sample_info-Brady_grouping
Caption: Supplemental Tables
Genes (6): BCL11B, SPI1, TAL1, TAL2, TLX1, TLX3

Column: BLOODA_ADV-2023-010385-mmc2.xlsx-SuppTable_S6_Classifier_params-BCL11B_classifier; BLOODA_ADV-2023-010385-mmc2.xlsx-SuppTable_S6_Classifier_params-Unnamed_1
Caption: Supplemental Tables
Genes (23): APBA1, BDNF, CCDC70, CLEC4G, CYP2C8, EVC, EVC2, ITK, KIAA1958, KLF12, LCN6, LGI2, PPP1R3G, PRODH, PTX4, RIMKLB, SAMD11, SERP2, SGPP1, SORCS1, VANGL1, ZNF536, ZNF682

Column: BLOODA_ADV-2023-010385-mmc2.xlsx-SuppTable_S6_Classifier_params-HOXA_KMT2A_classifier
Caption: Supplemental Tables
Genes (35): ALPK1, APLNR, ARNT2, CLEC2A, CPEB2, CRYBB1, EBLN1, FOXA2, GPR88, HOXB9, HTR1F, IMPG1, INSM1, IPMK, KIAA1549L, KLRF2, KTN1, LAMC3, LARP6, MAP2, MYO6, NALF2, NIPA1, OPRK1, REXO5, RNF220, SKIDA1, SLCO6A1, SORCS2, SUPT3H, TACC2, TCF4, VAT1L, ZBBX, ZNF268

Column: BLOODA_ADV-2023-010385-mmc2.xlsx-SuppTable_S6_Classifier_params-Unnamed_5
Caption: Supplemental Tables
Genes (34): ALPK1, APLNR, ARNT2, CLEC2A, CPEB2, CRYBB1, EBLN1, FOXA2, GPR88, HOXB9, HTR1F, IMPG1, INSM1, IPMK, KIAA1549L, KLRF2, KTN1, LAMC3, LARP6, MAP2, MYO6, NALF2, NIPA1, OPRK1, RNF220, SKIDA1, SLCO6A1, SORCS2, SUPT3H, TACC2, TCF4, VAT1L, ZBBX, ZNF268

Column: BLOODA_ADV-2023-010385-mmc2.xlsx-SuppTable_S6_Classifier_params-HOXA_MLLT10_classifier
Caption: Supplemental Tables
Genes (50): ABCB11, ABCC8, ADAMTS19, ARHGAP28, ARHGAP29, BCHE, BLK, CHRDL1, COL25A1, CPEB3, DCX, EIF4G3, ENPP4, EXOC6B, FAM163B, FAM168A, FAT3, FBLIM1, FGFR2, FNBP1, GPT2, HOXA11, HOXA3, HOXA4, HOXA6, HOXA7, HOXB6, IL3, MAGI3, MEIS1, MINAR2, NKX2-3, NPTX2, PARD3B, PHACTR3, PLPP4, PNMA1, PPM1L, PTPDC1, RAET1E, RBMS3, SDK1, SLC31A1, SMIM15, SOX13, SOX5, SPAG6, STK17A, TBC1D22B, UAP1

Column: BLOODA_ADV-2023-010385-mmc2.xlsx-SuppTable_S6_Classifier_params-Unnamed_9
Caption: Supplemental Tables
Genes (51): ABCB11, ABCC8, ADAMTS19, ARHGAP28, ARHGAP29, BCHE, BLK, CHRDL1, COL25A1, CPEB3, DCX, EIF4G3, ENPP4, EXOC6B, FAM163B, FAM168A, FAT3, FBLIM1, FGFR2, FNBP1, GPT2, HOXA11, HOXA3, HOXA4, HOXA6, HOXA7, HOXB6, IL3, MAGI3, MEIS1, MINAR2, NEBL, NKX2-3, NPTX2, PARD3B, PHACTR3, PLPP4, PNMA1, PPM1L, PTPDC1, RAET1E, RBMS3, SDK1, SLC31A1, SMIM15, SOX13, SOX5, SPAG6, STK17A, TBC1D22B, UAP1

Column: BLOODA_ADV-2023-010385-mmc2.xlsx-SuppTable_S6_Classifier_params-NKX2_classifier; BLOODA_ADV-2023-010385-mmc2.xlsx-SuppTable_S6_Classifier_params-Unnamed_13
Caption: Supplemental Tables
Genes (20): ATP11A, CFHR3, F2RL3, FBXO44, GJB2, MACROD2, NKX2-1, NPNT, PGF, PICK1, PKIB, SACK1G, SBF2, SLC35E4, SMURF2, STK32C, TRIM44, ZNF141, ZNF350, ZNF615

Column: BLOODA_ADV-2023-010385-mmc2.xlsx-SuppTable_S6_Classifier_params-TAL_LMO_classifier
Caption: Supplemental Tables
Genes (63): AMN, APOBEC3D, ARPC5L, ATP9A, BCL2L2, C14orf39, CACNB2, CD40LG, CFAP46, CHN1, CLCA1, CNN3, DISC1, DNAJC1, ECPAS, ELFN2, EMID1, F2RL3, GLTPD2, GOLGA8N, GPR63, HOXA10, IFITM1, INHA, INPP5A, LCK, MAEL, MANEAL, MFHAS1, MICALL1, NKD2, NOVA1, NUDT19, OBSL1, PAX9, PC, PDE6G, PFKFB1, PLAAT5, PLCB4, PLXND1, PTPRF, RAP1GAP2, RGS12, RNF220, SEMA3C, SIX6, SKAP1, SLAMF6, SLC35G1, SNX25, SORBS2, SPRED1, TAL1, TDRD12, TPCN1, TRIM71, TRPC6, TXNRD3, UGGT2, ULK2, WDR35, ZNF354C

Column: BLOODA_ADV-2023-010385-mmc2.xlsx-SuppTable_S6_Classifier_params-Unnamed_17
Caption: Supplemental Tables
Genes (64): AMN, APOBEC3D, ARPC5L, ATP9A, BCL2L2, C14orf39, CACNB2, CD40LG, CFAP46, CHN1, CLCA1, CNN3, DISC1, DNAJC1, ECPAS, ELFN2, EMID1, F2RL3, GLTPD2, GOLGA8N, GPR63, HOXA10, IFITM1, INHA, INPP5A, LCK, MAEL, MANEAL, MFHAS1, MICALL1, NKD2, NOVA1, NUDT19, OBSL1, PAX9, PC, PDE6G, PFKFB1, PLAAT5, PLCB4, PLXND1, PTPRF, RAP1GAP2, RGS12, RNF220, S1PR3, SEMA3C, SIX6, SKAP1, SLAMF6, SLC35G1, SNX25, SORBS2, SPRED1, TAL1, TDRD12, TPCN1, TRIM71, TRPC6, TXNRD3, UGGT2, ULK2, WDR35, ZNF354C

Column: BLOODA_ADV-2023-010385-mmc2.xlsx-SuppTable_S6_Classifier_params-TLX1_classifier; BLOODA_ADV-2023-010385-mmc2.xlsx-SuppTable_S6_Classifier_params-Unnamed_21
Caption: Supplemental Tables
Genes (29): CERS6, CNKSR2, CXCL5, DDRGK1, DDX51, DIRAS2, ECRG4, FBXL7, FRZB, HMGA2, INHA, JPH1, L1TD1, LONP1, MAMDC2, MYLK, NOS1AP, OSR2, PTGDR, PTPRF, RARRES2, SLC25A33, SMARCC2, SOX1, SPATA46, TBXT, TLX1, YAP1, ZC3H13

Column: BLOODA_ADV-2023-010385-mmc2.xlsx-SuppTable_S6_Classifier_params-TLX3_classifier; BLOODA_ADV-2023-010385-mmc2.xlsx-SuppTable_S6_Classifier_params-Unnamed_25
Caption: Supplemental Tables
Genes (26): ANKRD1, ARID5B, BMP2K, CD200, CHST12, ELAVL4, GLIS1, HEY1, LONRF2, NDFIP2, PAK1, RANBP17, RNF152, RTKN2, RYR2, SELE, SH3KBP1, SLAMF1, STXBP2, TASP1, TDRD12, TLE4, TLX3, TMTC2, TRANK1, VEGFC

Column: BLOODA_ADV-2023-010385-mmc2.xlsx-SuppTable_S6_Classifier_params-Diverse_classifier
Caption: Supplemental Tables
Genes (57): ADAM12, AK4, ANTXR1, ASPNAT, BCAR3, BMI1, CCDC70, CCR3, CSN1S1, CYP2R1, DCBLD2, EGR2, ERMP1, FAM167A, FAT1, FCRLB, FGFR2, FNBP1L, FNIP2, FOXC2, GLRB, GP6, GRIK5, HOXA13, KDM1B, LCA5, LOXL3, MSC, MZB1, NAALADL2, NINL, PCNX2, PHGDH, PPME1, PROB1, PROSER2, PTPRG, RGS13, RORA, RXFP1, SALL4, SESTD1, SEZ6L, SIT1, SMOC1, SORT1, STAP1, TMEM38A, TP63, TRH, TUSC3, UGT2B11, WFDC1, ZDHHC15, ZNF232, ZNF518B, ZNF544

Column: BLOODA_ADV-2023-010385-mmc2.xlsx-SuppTable_S6_Classifier_params-Unnamed_29
Caption: Supplemental Tables
Genes (58): ADAM12, AK4, ANTXR1, ASPNAT, BCAR3, BMI1, CCDC70, CCR3, CSN1S1, CYP2R1, DCBLD2, EGR2, ERMP1, FAM167A, FAT1, FCRLB, FGFR2, FNBP1L, FNIP2, FOXC2, GLRB, GP6, GRIK5, HOXA13, KDM1B, LCA5, LOXL3, MSC, MZB1, NAALADL2, NBL1, NINL, PCNX2, PHGDH, PPME1, PROB1, PROSER2, PTPRG, RGS13, RORA, RXFP1, SALL4, SESTD1, SEZ6L, SIT1, SMOC1, SORT1, STAP1, TMEM38A, TP63, TRH, TUSC3, UGT2B11, WFDC1, ZDHHC15, ZNF232, ZNF518B, ZNF544
